Gene lists read by software from the paper's tables and supplementary files (Rummagene). Names were converted to human gene symbols, whatever the organism studied; row order is not kept.

Genes (39): ATF4 BTN3A1 CYLD DDX5 DDX56 DOK3 DUSP10 DYRK2 FBXO17 HDAC3 HDAC4 HSPA1A HSPD1 IFIT1 IFIT3 IFITM3 IFT54 IRF1 IRF3 IRF7 NLRP4 OTUD1 PEBP1 PLA1A PPM1B PTPA RNF128 SENP2 TBK1 THOC7 TIPARP TNFAIP3 TRIM26 TRIM28 TRIM9 UBE2S UBE3C UBQLN2 USP38
Column: 12276_2021_Article_691.nxml--Signaling_molecule
Caption: protein structure. This is manifested by conformational changes that alter enzymatic activity and/or protein–protein interactions1**3**  Host regulators commonly involved in RLR/cGAS-initiated antiviral signalingTBK1Nrdp1RNF128USP1–UAF1 complexUBQLN2SrcRKIPGSK3βDnmt3aHDAC3TRIM9NegativeUSP38DYRK2THOC7TRIPSiglec1NLRP4A20 and TAX1BP1UBE2SUSP2bCYLDTIPARPLck/Hck/FgrPPM1BPP4Cdc25AOther regulatory mechanismsDOK3IFIT3BTN3A1PLA1ATRIM26MIP-T3ISG56ERRαINKITIRF3HSPD1lncLrrc55-ASRAULRo52Pin1OTUD1Mst1PP2AMKP5DDX5FBXO17HDAC4IFITM3SENP2IRF1DDX56RubiconIRF7A20TRIM28TRIM21/Ro52ATF4HSP70

Paper: PMC8592830
